Gene lists read by software from the paper's tables and supplementary files (Rummagene). Names were converted to human gene symbols, whatever the organism studied; row order is not kept.

Genes (20): BTN3A1, OAT, CEBPE, TIMP1, GSR, JADE2, CABIN1, NLRP1, CD82, CREM, SERPINB1, MOSPD3, VAT1, TXNDC16, BPI, DUSP3, TRPS1, PDE4A, TSPO, JOSD1
Column: 12974_2025_Article_3630.nxml-Table_2-Ensembl_ID; 12974_2025_Article_3630.nxml-Table_2-HGNC_Gene_Symbol

Paper: PMC12690849
